Paper: PMC6127084
Gene lists read by software from the paper's tables and supplementary files (Rummagene). Names were converted to human gene symbols, whatever the organism studied; row order is not kept.

Column: 41375_2018_46_MOESM1_ESM.docx-1-Relevant_Driver_Gene
Caption: Whole exome sequencing (WES) was undertaken by Oxford Gene Technology. See **Supplementary Methods**  Supplementary Data CLEAN(DOCX 83 kb)
Genes (5): PTEN, CDKN2B, MTAP, CDKN2A, CASP8AP2
